Paper: PMC7969648
Gene lists read by software from the paper's tables and supplementary files (Rummagene). Names were converted to human gene symbols, whatever the organism studied; row order is not kept.

Column: fimmu-12-639605.nxml--Cytokine
Genes (6): CXCL10, CXCL9, IL10, IL17A, IL22, IL4
